Paper: PMC13711124
Source: Rummagene, which extracts columns of genes from supplementary tables. Genes are given as human symbols even where the study used another organism, and not in the table's order.

Column: v1.xml-Table_3-Compound_no; v1.xml-Table_4-Compound; v2.xml-Table_3-Compound_no; v2.xml-Table_4-Compound
Genes (7): C3 C5 CYRIB C7 C2 C4A C6
